Source: Rummagene, which extracts columns of genes from supplementary tables. Genes are given as human symbols even where the study used another organism, and not in the table's order.

Genes (14): RPS26, RPS25, RPS17, FAU, RPS13, RPS29, RPS18, RPS19, RPS15, RPS23, RPS21, RPS28, RPS20, HTR1E
Column: ie4c01078_si_001.pdf-0-S5

Paper: PMC11177264
